Gene lists read by software from the paper's tables and supplementary files (Rummagene). Names were converted to human gene symbols, whatever the organism studied; row order is not kept.

Genes (353): TRIM33, RNH1, INTS13, DRG1, PCYT1A, CNOT1, TUBA1C, COPS4, GIGYF2, DDX19A, PSMD7, EIF3D, AKAP8, PSMD13, IPO9, MAP7D3, NR3C1, INTS1, CCT6A, EXOSC10, AP3M1, HBS1L, DYNC1H1, SEC16A, TXN, RPS2, FASN, PSMC1, RAD50, KPNA4, ACACA, PSMC5, RAB3GAP2, ATG3, EIF4G1, PHGDH, PRKDC, CAND1, RABGAP1, GET4, SF3A3, GPS1, RPS11, PCBP2, ACSL1, PRDX2, KIF1B, ATXN7L3B, SMC2, IQGAP1, UBAP2L, DARS1, RAB5C, RPA2, GCN1, CLINT1, PFKL, HUWE1, KPLCE, SH3GLB2, ARHGAP1, DCTN1, INTS8, USO1, RUVBL1, CDC42EP1, USP9X, TSPAN6, STRAP, HTT, SNX2, MAP7D1, AP3B1, TUBB, UBR4, ZMYND8, AFG2B, EIF3B, CLTC, CDK1, PPP3CA, TTC5, DNAJB6, KLC4, MTOR, TCOF1, YWHAE, SMC4, PACSIN2, DIS3, COPG2, AHSA1, EIF3L, TBC1D15, CCT8, SKIC3, NACA, RNASEH2A, TPD52L2, KPNA2, TLN1, SEC23IP, PSMC6, CCT3, PI4KB, TRIP13, MAP4, SYMPK, DNM2, PPP6C, UBR5, XPO5, HSP90AB1, GSK3A, EPRS1, PLS3, PSMD11, PPP2CA, MSH2, CEP170, TUBB4A, MSTO1, CSE1L, EIF3E, RRM2, TSC22D3, ARF4, RIPK1, SF3B2, YWHAZ, EIF4A3, FEN1, INTS12, PSMD2, ANKHD1, INTS6, SNX5, PMVK, WRNIP1, MAGED2, KPNB1, VPS51, KIF11, MAP2K1, SERPINB12, WDR11, ETF1, SLFN11, PSMD3, ANK3, INTS2, INTS11, TNPO1, MSH3, POLR3A, ARG1, TPD52L1, ERCC2, EIF4A2, PTPN23, RPA1, IPO5, NCDN, HGS, DVL2, XPO1, IST1, OXSR1, COPB2, KPRP, PML, OBI1, NCAPD2, COPS6, SH3GLB1, ARMC6, MAP1B, DYNC1LI1, EIF4A1, IPO4, SF3A1, SF3B3, PFKM, UPF1, INTS9, PSME1, GTPBP1, PAK2, LDHA, COPG1, DDB1, NCAPG, RIC8A, DNM1L, PTBP1, HNRNPU, AFG2A, DYNC1I2, RAB11B, UNC45A, ABCF2, FERMT2, PSMD8, DCD, RPA3, CCT7, ARHGAP17, DSP, PFKP, MSH6, ANXA2, ACLY, NCAPH, PPP1CA, MAP7, PPP2R1A, HNRNPF, EIF3F, USP10, CTPS1, VCL, CCT5, RRM1, PDCD6IP, POLD1, NUP93, TBC1D4, ATXN10, CCT4, VARS1, EEF2, ARCN1, DNAAF10, WNK1, USP11, CCT2, PSMC2, SNX6, ELP3, POLR2B, SF3B1, PIK3R4, SUGT1, ELP1, AMOT, PLEKHA5, ARHGEF2, RPS6KB1, CUL2, FAF1, NUP205, PCBP1, PBDC1, CKAP5, DSC1, HNRNPM, VIM, RFC3, AKAP8L, VAT1, DIAPH2, STK39, CLASP2, CTTN, MMS19, TCP1, TP53, LRRC40, AP2B1, RFC2, RFC5, JUP, RUFY3, DDX39B, HEATR6, COPZ1, MCM7, IRS4, MATR3, NAP1L4, TBCC, LRRC47, MAGED1, PSMD14, CAD, HSPA8, ATXN2L, PKM, YTHDF2, CASP14, DIAPH1, GAPDH, PUM1, RFC4, YKT6, PSMA4, DSG1, CDK2, KPNA1, COPB1, ARL1, HNRNPK, UBE2K, PRPS1, IRGQ, DCTN2, NUDCD3, PKP1, ACTR1A, UMPS, RUVBL2, EPPK1, DDX6, RTF1, RPS3, CCAR2, BIRC6, TRIM28, ALDH7A1, NCAPG2, COPA, CERT1, UBE2M, HSP90AA1, SNRNP200, KPNA6, AP2M1, MAP2K2, RUFY1, MTX1, PSME3, DNAJA2, GAPVD1, PSMC4, DNAJA1, SPART, LIG1, DDX3X, RANGAP1, MYL6, NUDC, XRN1, EIF3K, LRBA, ACSL4, CUL4B, NEK9, XRCC6, SNX4, NAP1L1, TUBB6, PRKAG1, SEC31A
Column: mmc2.xlsx-10vs4-gene_name; mmc2.xlsx-5vs4-gene_name
Caption: estimates the abundance of each protein. A complete list of hits is available in **Table S1**  Table S1. Full list of proteins identified in the mass spectrometry analysis of INTS5 versus INTS4 and INTS10 versus INTS4 samples, related to Figures 1B and 1C

Paper: PMC7980224
